Paper: PMC7002682
Gene lists read by software from the paper's tables and supplementary files (Rummagene). Names were converted to human gene symbols, whatever the organism studied; row order is not kept.

Column: 41598_2020_Article_58842.nxml--Gene_symbol_and_full_name; 41598_2020_Article_58842.nxml--NR_category
Caption: RNA-seq data for 8,5**2**  The 48 human nuclear receptors and associated ligandsNR1A1NR1A2NR1B1NR1B2NR1B3NR1C1NR1C2NR1C3NR1D1NR1D2NR1F1NR1F2NR1F3NR1H3NR1H2NR1H4NR1I1NR1I2NR1I3NR2A1NR2A2NR2B1NR2B2NR2B3NR2C1NR2C2NR2E1NR2E3NR2F1NR2F2NR2F6NR3A1NR3A2NR3B1NR3B2NR3B3NR3C1NR3C2NR3C3NR3C4NR4A1NR4A2NR4A3NR5A1NR5A2NR6A1NR0B1NR0B2
Genes (48): NR2F1 RORB PPARG ESRRB RORA ESRRG NR1I3 HNF4A NR1D1 NR5A2 ESRRA NR0B1 NR6A1 NR1H2 NR2C2 NR1H4 NR1H3 NR2E1 THRB AR PPARD NR5A1 NR2F2 RXRA HNF4G RARA ESR2 RARG VDR ESR1 NR0B2 NR4A2 NR1D2 NR2E3 NR2F6 NR3C1 NR3C2 NR2C1 NR4A3 THRA RXRG RARB PGR PPARA NR4A1 RORC RXRB NR1I2
